Paper: PMC8650955 (part 2 of 4)
Gene lists read by software from the paper's tables and supplementary files (Rummagene). Names were converted to human gene symbols, whatever the organism studied; row order is not kept.

Column: 41556_2021_796_MOESM2_ESM.xlsx-Supp_Table_2-Unnamed_21
Genes (1886): AAK1, AARS1, ABCA3, ABCA8, ABCC4, ABCD3, ABCE1, ABCF1, ABHD10, ABHD12, ABI1, ABI2, ABLIM1, ABLIM3, ABRAXAS2, ACAA1, ACAD9, ACBD5, ACIN1, ACLY, ACO1, ACOT13, ACP1, ACP5, ACSL1, ACSL3, ACSL5, ACSS1, ACSS2, ACTA1, ACTB, ACTN1, ACTN4, ACTR1A, ACVRL1, ACY1, ACYP1, ACYP2, ADA, ADAM10, ADAM9, ADIRF, ADK, ADO, ADPGK, ADPRH, ADPRS, AFDN, AGA, AGO1, AGO2, AGPAT1, AGR2, AGTRAP, AHNAK, AHNAK2, AHSA1, AIDA, AIF1L, AIFM1, AIMP1, AIMP2, AKAP12, AKR1C1, AKT1, ALDH16A1, ALDH3B1, ALG5, ALOX5, ALYREF, AMPD3, ANK1, ANK3, ANO10, ANP32E, ANXA5, AP1B1, AP1G1, AP1S2, AP2A1, AP2A2, AP2B1, AP3B1, AP3M1, AP3S1, APEH, APEX1, API5, APOB, APOBR, APOL2, APOL3, APOOL, APP, AQP1, AQP4, ARF4, ARF5, ARFGAP1, ARFIP1, ARHGAP12, ARHGAP15, ARHGAP17, ARHGAP18, ARHGAP25, ARHGAP30, ARHGAP4, ARHGDIA, ARHGEF1, ARHGEF2, ARL6IP4, ARL6IP5, ARL6IP6, ARMCX3, ARPC4, ARPC5, ARPC5L, ARRB1, ARRB2, ASAH1, ASAP1, ASF1A, ASPH, ASPN, ASRGL1, ASS1, ATAD3A, ATE1, ATF1, ATG5, ATG7, ATIC, ATP1A1, ATP1B3, ATP2A2, ATP2A3, ATP2B1, ATP2B4, ATP5F1C, ATP5ME, ATP5PF, ATP6V1A, ATP6V1D, ATP6V1E1, ATP6V1G1, ATPAF2, ATXN2L, AZI2, B4GALT6, BABAM1, BAD, BAG1, BAG2, BAG3, BAIAP2, BAIAP2L1, BANF1, BAX, BAZ1B, BCAP29, BCAS2, BCKDHA, BCL2L1, BDH2, BIN1, BKGD, BLMH, BLOC1S2, BLOC1S3, BLOC1S5, BNIP1, BOLA2, BORCS5, BORCS6, BPNT1, BSG, BTF3L4, BTK, BTN3A2, BTN3A3, BUD31, BZW1, BZW2, C11orf68, C11orf96, C11orf98, C12orf57, C19orf33, C1orf116, C1orf198, C5, CAB39, CACYBP, CALR, CALU, CAMK1, CAMK2D, CAMK2G, CAMLG, CAND1, CANX, CAPN1, CAPN5, CAPZA1, CARD16, CARM1, CASP3, CASP4, CAST, CBX1, CBX5, CCAR2, CCDC12, CCDC22, CCDC25, CCDC43, CCDC47, CCDC50, CCDC6, CCDC9, CCDC93, CCL18, CCL21, CCRL2, CD109, CD14, CD247, CD300LG, CD302, CD40, CD59, CD74, CD99L2, CDC37, CDC42BPB, CDC42EP4, CDC5L, CDH1, CDH11, CDK5, CDK6, CDKN1B, CDKN2AIP, CDV3, CEACAM5, CEBPB, CEMIP2, CEP170, CEP41, CERT1, CETN2, CETN3, CFB, CFL2, CGNL1, CHCHD6, CHD4, CHKB, CHMP1A, CHMP1B, CHMP2A, CHMP2B, CHMP3, CHMP5, CHORDC1, CHP1, CHTOP, CIAO2B, CIAPIN1, CIRBP, CKAP4, CKAP5, CKB, CKM, CLC, CLDND1, CLIC3, CLIC6, CLIP1, CLPP, CLPTM1, CLTC, CLYBL, CMPK1, CNBP, CNN3, CNOT2, CNOT9, CNPY2, CNPY3, CNPY4, CNRIP1, CNTN1, COA3, COA4, COA6, COASY, COBLL1, COL12A1, COL14A1, COL15A1, COL4A2, COL4A3, COL5A1, COL6A1, COL6A2, COL6A3, COLEC12, COMMD10, COMMD2, COMMD8, COMMD9, COPA, COPB1, COPB2, COPG1, COPS2, COPS3, COPS5, COPS7A, COPS8, COPZ1, COPZ2, COQ9, CORO7, COX11, COX20, COX5A, COX6B1, COX6C, COX7A2, COX7A2L, COX7C, CPA3, CPM, CPOX, CPQ, CPT1A, CPVL, CRELD1, CRELD2, CRIP1, CRKL, CROCC, CRTAC1, CRYAB, CSE1L, CSNK1G2, CSNK2B, CSPG4, CST3, CSTA, CSTF2T, CTBS, CTDP1, CTIF, CTNNB1, CTNNBIP1, CTNND1, CTSA, CTSB, CTSC, CTSG, CTSZ, CUL2, CUL3, CUL4A, CUL4B, CUL5, CXADR, CYB5R2, CYGB, CYP27A1, CYP2S1, CYRIA, CYRIB, CZIB, DAD1, DCAF8, DCPS, DCTD, DCTN1, DCTN6, DCXR, DDA1, DDB1, DDR2, DDRGK1, DDTL, DDX19A, DDX21, DDX39A, DDX3X, DDX42, DDX5, DEF6, DEFA4, DEK, DENND4C, DENR, DFFA, DGKA, DGLUCY, DHCR7, DHRS1, DHRS4, DHX15, DHX9, DIAPH1, DKC1, DLAT, DLG3, DLGAP4, DMBT1, DNAJA1, DNAJA2, DNAJA3, DNAJB1, DNAJB11, DNAJB12, DNAJB6, DNAJC1, DNAJC3, DNAJC7, DNAJC9, DNM1L, DNM2, DNTTIP2, DOCK11, DPF2, DPP3, DPP7, DPT, DPY30, DR1, DRAP1, DSG2, DSP, DTX3L, DUSP22, DUSP23, DUSP3, DUT, DYNC1H1, DYNC1LI1, DYNC1LI2, DYNLL2, DYNLRB2, DYSF, EBAG9, EBNA1BP2, ECH1, ECHDC1, ECHDC3, ECI1, EDF1, EDNRB, EEA1, EEF1D, EEF2, EFHD2, EFNB1, EFR3A, EFTUD2, EGLN1, EHBP1L1, EIF2AK2, EIF2B1, EIF2B4, EIF2S1, EIF2S2, EIF3A, EIF3C, EIF3D, EIF3I, EIF3K, EIF4B, EIF4E, EIF4EBP1, EIF4G1, EIF4G2, EIF5A, EIF6, ELAPOR2, ELAVL1, ELMO1, ELOA, ELOB, ELOC, EMC1, EMC7, EMD, EML1, EML2, EML3, ENAH, ENO3, EPB41L1, EPB41L2, EPB41L3, EPB41L5, EPB42, EPCAM, EPDR1, EPN1, EPN2, EPPK1, EPRS1, EPS15, EPS15L1, ERAP2, ERC1, ERGIC3, ERLEC1, ERMP1, ERO1A, ESYT1, ESYT2, ETF1, ETFA, ETHE1, EVA1B, EVL, EVPL, EXOC2, EXOC3, EXOC4, EXOSC1, EXOSC6, F13A1, F3, FABP5, FAF1, FAM107B, FAM114A1, FAM114A2, FAM120A, FAM177A1, FARP1, FARSA, FARSB, FAS, FASN, FBL, FBLN5, FBN1, FBP1, FBXO4, FCGR2A, FCGRT, FECH, FERMT3, FGL2, FHIP2A, FHL5, FHOD1, FILIP1L, FIP1L1, FKBP15, FKBP2, FKBP3, FKBP4, FKBP5, FKBP7, FKBP9, FLII, FLNA, FLNB, FLNC, FLOT2, FLYWCH2, FMNL1, FMO5, FMOD, FN1, FNBP1, FNBP1L, FNDC3A, FOXP1, FRY, FUS, FXN, FXR2, FXYD1, FYCO1, FZD1, G3BP1, G3BP2, GAA, GALE, GALNT2, GALNT7, GANAB, GAPVD1, GBE1, GCC1, GCHFR, GFER, GGA2, GGCT, GGH, GGPS1, GHDC, GHITM, GID8, GIMAP1, GIMAP4, GIMAP5, GIMAP8, GIPC2, GIT2, GJA1, GK, GLB1, GLG1, GLS, GLTP, GLUL, GLYR1, GMDS, GMFB, GMFG, GMPPA, GMPS, GNAI3, GNG12, GNPNAT1, GOLGA3, GOLGA5, GOLGB1, GOLIM4, GOLPH3, GOPC, GPHN, GPKOW, GPNMB, GPR107, GPS2, GRHPR, GRK5, GRN, GRPEL1, GSK3A, GSK3B, GSS, GSTK1, GSTM1, GSTM3, GSTP1, GTF2F2, GTF2I, GTPBP4, GUCY1B1, GYPA, GYS1, GZMH, H1-10, H2BC18, H2BC21, H3C1, H6PD, HACD3, HACL2, HADHA, HAGH, HAT1, HBS1L, HBZ, HCCS, HCFC1, HCLS1, HDAC1, HDAC3, HDDC2, HDDC3, HDGF, HDGFL2, HDHD2, HDLBP, HEXA, HEXB, HIBADH, HIBCH, HID1, HIF1AN, HIGD1A, HINT2, HIP1, HK1, HK3, HLA-DMB, HLA-DPB1, HLA-DRA, HM13, HMCN1, HMGB1, HMGB2, HMGB3, HMGCL, HMGCS1, HMGN1, HMGN4, HMOX1, HMOX2, HNRNPA0, HNRNPA3, HNRNPC, HNRNPD, HNRNPDL, HNRNPH1, HNRNPH3, HNRNPLL, HNRNPM, HNRNPR, HNRNPUL2, HOMER2, HPCAL1, HPF1, HS1BP3, HS2ST1, HSD11B1, HSD17B10, HSD17B11, HSP90AB1, HSP90B1, HSPA12B, HSPA14, HSPA2, HSPA9, HSPB8, HSPD1, HYI, HYPK, IAH1, IARS1, IARS2, ICAM3, IDH3B, IFI30, IFIT3, IFIT5, IFITM1, IFT27, IGBP1, IGF2BP2, IGF2R, IGFBP7, IK, IL16, IL18, IL1RAP, IL33, ILF3, ILKAP, IMPACT, INF2, INMT, INPP5D, IPO5, IQGAP1, IQGAP2, IRF3, IRF9, ISCU, ISG20, ISLR, ISOC1, ISY1, ISYNA1, ITGA2, ITGA9, ITM2B, ITPR3, IWS1, JAK1, JAM2, JAM3, JAML, JUP, KAT6B, KCTD12, KDELR1, KDM3B, KDSR, KGD4, KHDRBS2, KHDRBS3, KHSRP, KIAA0513, KIAA1143, KIF13A, KIF13B, KIF5B, KIRREL1, KLC1, KLC2, KPNB1, KRI1, KRT34, KRT4, LACTB, LACTB2, LAGE3, LAIR1, LAMA2, LAMTOR4, LAMTOR5, LARP7, LARS1, LARS2, LBH, LBP, LBR, LCMT1, LDAH, LEMD3, LENG1, LETM1, LGALS1, LGALSL, LIMA1, LIMCH1, LIMS1, LIN7C, LIPA, LLGL2, LMAN1, LMAN2, LMO7, LMOD1, LOC102724023, LONP1, LPCAT1, LPCAT2, LPCAT3, LPXN, LRBA, LRP1, LRP2, LRPAP1, LRPPRC, LRRFIP1, LRRFIP2, LSAMP, LSM14B, LSM2, LSM3, LSM4, LSM5, LSM6, LSM7, LSM8, LSP1, LSR, LSS, LTBP2, LTBP4, LTF, LUC7L, LUZP1, LXN, LYAR, LYPLA1, LYPLAL1, LYSMD2, LYVE1, LZTFL1, MACF1, MAGED2, MAGI3, MAGOH, MAGOHB, MAL2, MAMDC2, MAN2B1, MANBAL, MANF, MAOB, MAP1S, MAP2K1, MAP2K4, MAP2K6, MAP7D1, MARCKSL1, MARK2, MARK3, MARS1, MAT2A, MAT2B, MATN2, MATR3, MAX, MB, MBD2, MBOAT7, MCCC1, MCEE, MCEMP1, MCM2, MCM5, MDK, ME2, MECP2, MEMO1, MESD, METAP2, METTL3, MFAP1, MFF, MFN2, MGAT2, MGMT, MGST1, MGST3, MICAL1, MIEN1, MIF, MIX23, MMAA, MMAB, MMP2, MMP24OS, MMUT, MOB2, MOB3A, MOB4, MOCS2, MOGS, MPC2, MPZL1, MRC1, MRC2, MRE11, MRPL1, MRPL11, MRPL12, MRPL15, MRPL38, MRPL48, MRPL58, MRPL9, MRPS15, MSH2, MSRA, MT-ATP8, MT-CO2, MT2A, MTA2, MTAP, MTDH, MTFR1L, MTHFD1, MTMR12, MTPN, MTURN, MTX1, MTX3, MUC1, MUSTN1, MVB12A, MVB12B, MVP, MYCBP, MYDGF, MYH10, MYH11, MYH14, MYH9, MYLK, MYO18A, MYO1B, MYO1C, MYO1D, MYO1E, MYO1F, MYO6, MYOF, MYZAP, NAA10, NAA15, NACA, NADK2, NAMPT, NANS, NAPG, NAPRT, NASP, NAXD, NCF2, NCF4, NCK1, NCKAP1, NCOA5, NDRG1, NDRG3, NDUFA10, NDUFA12, NDUFA13, NDUFA2, NDUFA5, NDUFA6, NDUFA7, NDUFA8, NDUFAF2, NDUFAF3, NDUFB1, NDUFB10, NDUFB5, NDUFB7, NDUFB8, NDUFC2, NDUFS1, NDUFS3, NDUFS4, NDUFS5, NDUFS6, NDUFS8, NDUFV2, NEBL, NECAP2, NECTIN2, NEDD1, NEDD8, NEK9, NELFE, NEMF, NENF, NEO1, NES, NEXN, NFIX, NFKB1, NGDN, NHLRC2, NHP2, NHSL2, NIBAN1, NIBAN2, NID2, NIFK, NIPBL, NIPSNAP1, NIPSNAP3A, NIT2, NKX2-1, NMD3, NME3, NMI, NNT, NOD1, NOLC1, NONO, NOP2, NOP56, NOP58, NOSTRIN, NOTCH3, NPEPPS, NPM1, NPR3, NQO2, NR2C2AP, NR3C1, NSF, NSFL1C, NSMCE3, NT5C2, NT5E, NTN4, NTPCR, NUB1, NUCB1, NUCB2, NUCKS1, NUDC, NUDCD1, NUDCD3, NUDT1, NUDT2, NUDT21, NUDT5, NUFIP2, NUMA1, NUP107, NUP133, NUP153, NUP214, NUP50, NUP85, NUP88, NUP93, NUP98, OARD1, OGDH, OGFR, OLFML3, OPA3, OPTN, ORM2, OSBPL1A, OSBPL8, OSBPL9, OSTF1, OTUD7B, OXR1, P3H1, PABPC1, PACSIN2, PACSIN3, PAG1, PAIP1, PAK1, PAK2, PALM2AKAP2, PALMD, PANK2, PAPLN, PAPSS1, PARD6B, PARP9, PATJ, PAWR, PAXX, PBDC1, PBX1, PBXIP1, PCBP1, PCCA, PCDH1, PCDH11X, PCK2, PCM1, PCMT1, PCNA, PCNP, PCOLCE, PCTP, PCYT1A, PCYT2, PDAP1, PDCD4, PDCD5, PDCD6, PDCD6IP, PDCL3, PDHA1, PDIA4, PDIA5, PDLIM2, PDP1, PDPK1, PDS5A, PDS5B, PDXK, PELO, PEPD, PES1, PEX11B, PEX14, PEX19, PFDN1, PFDN2, PFDN4, PFDN5, PFKFB2, PFKL, PFKM, PFKP, PFN1, PFN2, PGAP6, PGM2L1, PGM5, PGRMC1, PGRMC2, PHAX, PHGDH, PHLDB1, PHPT1, PIGS, PIP4K2B, PITPNB, PITRM1, PKLR, PKN1, PKN2, PLA2G15, PLBD1, PLBD2, PLCG1, PLCG2, PLCH1, PLD3, PLEC, PLEK, PLEKHG2, PLEKHO2, PLIN3, PLOD1, PLPP1, PLSCR1, PLVAP, PLXNA1, PLXND1, PMVK, PNPO, PNPT1, POFUT1, POFUT2, POGLUT3, POLDIP3, POLR2B, POLR2C, POLR2H, POLR2I, POLR3B, PON2, PON3, POR, POSTN, PPA1, PPA2, PPIH, PPIL1, PPIL3, PPL, PPM1A, PPM1G, PPP1R11, PPP1R12A, PPP1R12B, PPP1R14B, PPP1R18, PPP1R2, PPP1R7, PPP1R9B, PPP2CA, PPP2R1A, PPP2R2A, PPP2R2D, PPP2R3A, PPP2R5A, PPP3R1, PPP4R2, PPP5C, PPP6R1, PQBP1, PRCP, PRKAA1, PRKAB2, PRKACA, PRKAR2B, PRKCD, PRKCSH, PRKDC, PRKRA, PRMT5, PRPF3, PRPF4, PRPF6, PRPF8, PRRC2A, PRTN3, PRUNE1, PRX, PSEN1, PSMA2, PSMA3, PSMA6, PSMA7, PSMB10, PSMB8, PSMB9, PSMD1, PSMD14, PSMD2, PSMD5, PSMD7, PSMD8, PSME1, PSME3, PSME3IP1, PSMG1, PTGES3, PTGIS, PTGR1, PTK7, PTMS, PTPN1, PTPN12, PTPN2, PTPN23, PTPN6, PTPRM, PTRHD1, PURB, PWP1, PXDN, PYCARD, PYGB, PYGL, PYGM, PYM1, PZP, QARS1, QDPR, QKI, QNG1, QPRT, RAB18, RAB1A, RAB1B, RAB22A, RAB23, RAB25, RAB2A, RAB32, RAB34, RAB35, RAB3GAP1, RAB3GAP2, RAB4A, RAB4B, RAB5A, RAB5C, RAB6A, RAB6D, RAB8B, RABGGTA, RABIF, RABL3, RABL6, RAD21, RAD50, RAE1, RAI14, RALBP1, RANBP1, RANBP2, RANBP3, RANGAP1, RAP1GDS1, RAPGEF2, RARRES2, RARS1, RASIP1, RAVER1, RBBP4, RBBP7, RBBP9, RBKS, RBM10, RBM12, RBM15, RBM17, RBM25, RBM27, RBM39, RBM4, RBM42, RBM8A, RBMX2, RBMXL1, RBP1, RBPMS, RBX1, RCC2, RCN2, RCN3, RCOR3, RCSD1, RDH14, RECK, RECQL, REM1, REPS2, RETN, REXO2, RFTN1, RGCC, RGN, RGS10, RGS19, RGS3, RHEB, RHOB, RHOC, RHOF, RIGI, RIMOC1, RMDN1, RMDN3, RNASE1, RNASEH2C, RNF170, RNF181, RNF7, RNMT, RNPEP, ROCK2, RPA2, RPL10, RPL10A, RPL13A, RPL15, RPL18A, RPL19, RPL21, RPL23, RPL24, RPL27, RPL3, RPL32, RPL35A, RPL36, RPL36AL, RPL5, RPL9, RPLP1, RPN2, RPRD1A, RPRD1B, RPS10, RPS11, RPS12, RPS14, RPS15, RPS15A, RPS16, RPS17, RPS19, RPS20, RPS21, RPS23, RPS24, RPS27L, RPS29, RPS3, RPS3A, RPS5, RPS6, RPS6KA3, RPS8, RPS9, RPSA, RRAS, RRM2B, RRP9, RSF1, RSU1, RTF2, RTRAF, RWDD1, S100A14, S100A16, SACM1L, SAE1, SAFB, SAFB2, SAMSN1, SAP18, SAP30BP, SAR1A, SARS1, SARS2, SART1, SASH3, SCD5, SCEL, SCFD1, SCLY, SCN7A, SCRIB, SDCBP, SDHB, SDR16C5, SEC13, SEC16A, SEC23A, SEC23B, SEC23IP, SEC24B, SEC24C, SEC31A, SEC61A1, SEC61G, SEC62, SEC63, SEH1L, SEL1L, SELENOF, SELENOH, SELENOS, SEPHS1, SEPTIN1, SEPTIN10, SEPTIN2, SERBP1, SERPINB1, SERPINB8, SERPINH1, SF1, SF3A1, SF3A3, SF3B1, SF3B3, SF3B5, SFPQ, SFTPA1, SFTPB, SFTPD, SFXN1, SGCB, SGCD, SGTA, SGTB, SH3BGRL, SH3BGRL3, SH3BP1, SH3BP5L, SH3PXD2B, SHANK3, SHTN1, SIAE, SIGLEC1, SIN3A, SIPA1, SKIC3, SKIC8, SKP1, SLAIN2, SLC12A9, SLC22A14, SLC25A1, SLC25A11, SLC25A12, SLC25A13, SLC25A20, SLC25A22, SLC27A3, SLC2A1, SLC30A7, SLC34A2, SLC3A2, SLC44A1, SLC44A2, SLC4A1, SLC6A14, SLCO2B1, SLFN5, SLK, SLTM, SMAD4, SMARCA4, SMARCA5, SMARCB1, SMARCC2, SMARCE1, SMC1A, SMPDL3B, SMU1, SNAP29, SNAPIN, SND1, SNRNP200, SNRNP40, SNRNP70, SNRPA, SNRPA1, SNRPD1, SNRPD3, SNRPF, SNU13, SNW1, SNX2, SNX30, SNX6, SON, SORT1, SOWAHC, SP1, SP100, SP110, SP3, SPA17, SPAG7, SPARC, SPARCL1, SPART, SPATS2L, SPCS2, SPCS3, SPINT1, SPNS1, SPOCK2, SPON1, SPR, SPRYD4, SPTA1, SPTAN1, SPTB, SPTBN1, SQOR, SRI, SRM, SRP19, SRP72, SRP9, SRR, SRRM1, SRSF1, SRSF10, SRSF4, SRSF7, SRSF9, SSB, SSR1, SSR3, SSR4, SSU72, STAB1, STAG1, STAM2, STAMBP, STAT1, STAT3, STAT5A, STAT5B, STAT6, STAU1, STIM1, STING1, STK10, STK24, STN1, STRN, STRN4, STT3A, STUB1, STX17, STX4, STX5, STX8, STXBP3, STXBP6, SUB1, SUCLG1, SUGT1, SULT1A3, SUMF2, SUN1, SUPT16H, SVIL, SWAP70, SYAP1, SYN1, SYNJ2BP, SYNM, SYNPO, SZRD1, TACC1, TAF15, TAMALIN, TANK, TAP1, TAP2, TARDBP, TATDN1, TAX1BP3, TBC1D13, TBC1D17, TBCA, TBCD, TBK1, TBL2, TBXAS1, TCEA1, TCEAL3, TCEAL4, TCIRG1, TES, TFRC, TGFB1, TGFBI, TGFBR2, TGM2, THEMIS2, THOC1, THOC6, THOP1, THRAP3, THSD4, THUMPD1, THYN1, TIA1, TIAL1, TIE1, TIMCC, TIMM13, TIMM8A, TIMM9, TIMMDC1, TIMP2, TJP3, TKFC, TLN1, TLN2, TM9SF3, TMBIM1, TMCO1, TMED1, TMED2, TMED5, TMEM11, TMEM131L, TMEM164, TMEM214, TMEM245, TMEM263, TMEM63A, TMEM63B, TMEM65, TMOD3, TMPO, TMX2, TMX3, TMX4, TNFAIP8, TNFSF10, TNFSF12, TNPO1, TNPO2, TNS1, TNS2, TNS3, TNXB, TOLLIP, TOMM20, TOMM22, TOMM40, TOP2B, TOR1AIP1, TOR1AIP2, TOR1B, TOR4A, TPD52, TPD52L2, TPM1, TPP2, TPPP, TPPP3, TPR, TPRN, TPT1, TRAFD1, TRAM1, TRAP1, TRAPPC3, TRIM16, TRIP10, TRIR, TRMT10C, TRMT112, TRPV2, TSC22D1, TSLIG2, TSLIG3A, TSLIG3B, TSNAX, TSPAN3, TSPAN7, TSR2, TSTD1, TTC1, TTLL12, TUBA1C, TUBB6, TXLNA, TYMP, U2AF2, UACA, UBA1, UBA2, UBA6, UBA7, UBAP2L, UBE2D2, UBE2I, UBE2K, UBE2L3, UBE2M, UBE2N, UBE2R2, UBE2V1, UBE2V2, UBE2Z, UBL4A, UBL5, UBLCP1, UBQLN1, UBXN1, UBXN4, UCHL1, UCHL3, UGGT1, UMAD1, UNC119B, UNC45A, UPF1, UQCC1, UQCR10, UQCRH, UQCRQ, UROS, USE1, USO1, USP5, USP7, UTRN, UVRAG, VAC14, VAMP3, VAMP4, VAMP5, VAMP7, VAMP8, VAPA, VARS1, VBP1, VCL, VCP, VDAC3, VKORC1, VPS26A, VPS26B, VPS35, VPS37B, VPS4A, VPS51, VRK1, VTA1, VTI1B, VWA1, VWA5A, VWF, WAC, WASHC2A, WASHC3, WASL, WDR44, WDR48, WDR5, WDR59, WDR77, WDR82, WFS1, WIPF1, WTAP, XPNPEP1, XPO7, XRN2, YAP1, YBX1, YBX3, YIPF1, YIPF6, YKT6, YWHAH, YY1, ZC3H11A, ZC3H14, ZC3H15, ZC3H18, ZC3H4, ZC3HAV1L, ZFP91, ZFR, ZHX2, ZMPSTE24, ZMYND8, ZNF185, ZNF219, ZNF326, ZNF428, ZNF512, ZPR1

Column: 41556_2021_796_MOESM2_ESM.xlsx-Supp_Table_3-Supplementary_Table_3_Transcription_factors_in_differentially_expressed_genes_from_RNA-seq_and_snRNA-seq_data
Genes (50): AIRE, ATF4, BCL3, CEBPE, CREM, DAXX, DDIT3, E2F2, EGR1, EGR2, ELF5, EP300, FHL2, FOS, FOSB, FOSL1, FOXA2, FOXL2, GATA1, GATA2, GTF2I, HMGA1, HNF1A, HNF1B, HNF4A, IKZF3, KAT5, KLF1, KLF11, KLF15, MSX2, MTPN, NEUROD2, NFATC3, NFE2, NKX2-1, NKX2-5, NUPR1, PAX3, PITX2, RELB, RUNX1, SIM1, SNAI1, SPI1, SRA1, TWIST1, UXT, WT1, ZNF217

Column: 41556_2021_796_MOESM2_ESM.xlsx-Supp_Table_3-Unnamed_10
Genes (164): ANXA1, ANXA11, AR, ARID3A, ARID5B, ATF3, ATF4, ATF6, BACH1, BACH2, BATF, BCL11A, BCL6, BCLAF1, BDP1, BHLHE40, BMAL2, CD59, CEBPB, CEBPD, CHD1, CHD2, CREB3L1, CREB3L2, CREB5, CUX1, CUX2, E2F3, EGR1, EHF, ELF1, ELF2, ELF3, ELK3, ENO1, EP300, ERG, ESR2, ESRRA, ESRRG, ETS1, ETS2, ETV1, ETV5, ETV6, EWSR1, FLI1, FOS, FOSB, FOSL2, FOXN2, FOXN3, FOXO1, FOXO3, FOXP1, FOXP2, GATA6, GLIS3, HIF1A, HIVEP1, HIVEP2, HIVEP3, HLF, HMBOX1, HMGB3, IRF1, JDP2, JUN, JUNB, JUND, KCNIP1, KDM4C, KDM5A, KLF13, KLF4, KLF6, KLF9, MAF, MAFF, MAZ, MBNL2, MECOM, MEF2A, MEF2C, MEIS1, MEIS2, MXD4, NF1, NFATC2, NFATC3, NFE2L2, NFIA, NFIX, NFKB1, NFKB2, NFYB, NKX2-1, NR1H3, NR2F1, NR2F2, NR3C2, NR4A1, NR4A3, NR6A1, OTUD4, PBX1, PDLIM5, PKNOX2, POU2F2, PPARD, PPARG, PPARGC1A, PRNP, PSMD12, RAD21, RBPJ, RCOR1, REL, RFX1, RFX2, RORA, RREB1, RUNX1, RUNX2, SMAD1, SMAD3, SMAD5, SMAD9, SMARCC1, SOX13, SOX4, SOX5, SOX6, STAT1, STAT3, STAT4, STAT5A, SUZ12, TBL1XR1, TBX2, TBX3, TBX5, TCF12, TCF4, TCF7L1, TCF7L2, TEAD1, TEAD4, TF, TFCP2L1, THOC2, THRB, TRPS1, UBE2K, VDR, XBP1, ZBTB7A, ZBTB7C, ZC3H11A, ZEB1, ZNF358, ZNF407, ZNF652, ZNF704

Column: 41556_2021_796_MOESM2_ESM.xlsx-Supp_Table_4-Unnamed_6
Genes (1807): A2M, AAK1, ABCA1, ABCA10, ABCA13, ABCA3, ABCA6, ABCA8, ABCA9, ABCB1, ABCG1, ABHD17B, ABI3BP, ABLIM1, ABR, ACACA, ACACB, ACADL, ACAP1, ACER3, ACKR1, ACOXL, ACSL1, ACSL4, ACSS3, ACTA2, ACTN1, ADAM12, ADAM19, ADAM23, ADAM28, ADAMTS1, ADAMTS12, ADAMTS6, ADAMTS9, ADAMTSL1, ADAMTSL3, ADAP2, ADARB1, ADARB2, ADCY3, ADCY4, ADCY5, ADCY7, ADGB, ADGRB3, ADGRD1, ADGRE2, ADGRF5, ADGRG5, ADGRG6, ADGRL2, ADGRL3, ADGRL4, ADGRV1, ADH1B, ADIPOR2, AEBP1, AFAP1L1, AFF2, AFF3, AGAP1, AGBL1, AGBL4, AGFG1, AGR3, AGTPBP1, AK7, AK8, AK9, AKAP12, AKAP13, AKAP6, AKAP7, AKNA, ALCAM, ALOX5, ALPL, ALS2, ANGPT1, ANGPT2, ANK2, ANK3, ANKFN1, ANKMY1, ANKRD28, ANKRD29, ANKRD36C, ANKRD44, ANLN, ANO2, ANOS1, ANTXR1, ANXA2, ANXA3, AOAH, AOX1, APBA2, APBB1IP, APBB2, APOLD1, APP, AQP9, ARAP2, ARAP3, ARFGEF3, ARGLU1, ARHGAP10, ARHGAP11B, ARHGAP15, ARHGAP18, ARHGAP25, ARHGAP26, ARHGAP28, ARHGAP29, ARHGAP31, ARHGAP39, ARHGAP42, ARHGAP44, ARHGAP6, ARHGEF10, ARHGEF12, ARHGEF17, ARHGEF26, ARHGEF3, ARHGEF35, ARHGEF38, ARHGEF6, ARL15, ARMC2, ARMC3, ARMC9, ARMH1, ASPM, ASRGL1, ATAD2, ATAD5, ATF7IP, ATF7IP2, ATG7, ATM, ATP11A, ATP13A4, ATP1B1, ATP1B3, ATP2A3, ATP2B1, ATP2C2, ATP6V0A2, ATP8A1, ATP8B1, ATP8B4, ATXN1, AUTS2, B3GALNT1, B4GALT5, BACE2, BACH1, BACH2, BANK1, BARD1, BASP1, BBOF1, BBS9, BCL11A, BCL11B, BCL2, BCL2L11, BICC1, BICD1, BICDL1, BIN2, BLK, BLNK, BMP1, BMP2K, BMP5, BMP6, BMPER, BMPR1A, BMPR1B, BMPR2, BMX, BNC2, BOC, BPIFB1, BRIP1, BTBD9, BTG1, BTN3A1, BTNL9, BUB1B, C11orf16, C1R, C1S, C1orf87, C21orf58, C3, C4BPA, C5AR1, C6orf118, C7, C8orf34, CA4, CABCOCO1, CACHD1, CACNA1C, CACNA1D, CACNA2D2, CACNB2, CACNB4, CADM1, CADPS, CADPS2, CALCRL, CALD1, CAMK4, CAPN13, CAPN2, CAPN8, CAPS, CARD11, CARMIL1, CASK, CASP8, CATSPERB, CATSPERD, CAV1, CAV2, CBL, CBLB, CCBE1, CCDC102B, CCDC138, CCDC141, CCDC146, CCDC148, CCDC170, CCDC190, CCDC30, CCDC39, CCDC40, CCDC60, CCDC80, CCDC85A, CCDC88A, CCDC88C, CCL21, CCL5, CCM2, CCN1, CCND3, CCSER1, CCSER2, CD109, CD163, CD2, CD22, CD226, CD247, CD36, CD38, CD44, CD53, CD55, CD6, CD69, CD74, CD83, CD86, CD96, CDC14A, CDC42SE2, CDH1, CDH11, CDH13, CDH19, CDH5, CDH6, CDHR3, CDHR4, CDK14, CDK15, CDK17, CDS1, CEBPB, CEBPD, CELF2, CEMIP, CEMIP2, CENPE, CENPF, CENPK, CENPP, CEP126, CEP128, CEP170, CEP70, CEP78, CEP85L, CERS6, CFAP100, CFAP157, CFAP161, CFAP210, CFAP221, CFAP251, CFAP299, CFAP43, CFAP44, CFAP45, CFAP46, CFAP47, CFAP52, CFAP54, CFAP57, CFAP58, CFAP61, CFAP65, CFAP69, CFAP70, CFAP73, CFAP74, CFAP77, CFAP91, CFAP95, CFAP96, CFH, CFTR, CGNL1, CHL1, CHN1, CHN2, CHRM3, CHST11, CHST15, CHST9, CIITA, CIT, CLDN11, CLDN5, CLEC12A, CLEC19A, CLEC1A, CLEC2D, CLEC7A, CLIC4, CLIC5, CLIC6, CLMB, CLMN, CLMP, CLXN, CNKSR3, CNNM2, CNOT6L, CNST, CNTN4, CNTN6, CNTNAP3B, CNTRL, COBL, COL12A1, COL15A1, COL16A1, COL18A1, COL1A1, COL1A2, COL21A1, COL3A1, COL4A1, COL4A2, COL4A3, COL4A4, COL4A5, COL5A1, COL5A2, COL5A3, COL6A1, COL6A2, COL6A3, COL6A6, COL8A1, COLEC12, COTL1, CP, CPA3, CPAMD8, CPEB4, CPED1, CPM, CPNE8, CPPED1, CPVL, CRACDL, CREB3L2, CRIM1, CRISPLD2, CSF2RA, CSF3R, CSGALNACT1, CSMD1, CSPP1, CTNNAL1, CTNNBL1, CTNND2, CTSB, CTSC, CTSH, CTSL, CTSS, CTTNBP2, CTTNBP2NL, CXCL1, CXCL12, CXCL3, CXCL8, CYB5A, CYFIP2, CYP1B1, CYP27A1, CYP4B1, CYP4X1, CYP7B1, CYRIA, CYRIB, CYSTM1, CYTH1, CYTIP, CYYR1, DAAM2, DACH1, DAPK2, DCDC1, DCLK1, DCN, DDR2, DDX60L, DENND1A, DENND2A, DENND2B, DENND3, DENND4C, DENND5B, DEPP1, DGKD, DGKG, DGKH, DIAPH3, DIP2A, DIP2C, DIPK1A, DIPK2B, DISP1, DIXDC1, DKK2, DLC1, DLEC1, DLG2, DLL4, DMBT1, DMD, DMXL2, DNAAF1, DNAAF11, DNAAF4, DNAH10, DNAH11, DNAH12, DNAH2, DNAH3, DNAH5, DNAH6, DNAH7, DNAH9, DNAI1, DNAI2, DNAI3, DNAI4, DNAI7, DOC2A, DOCK10, DOCK11, DOCK2, DOCK5, DOCK6, DOCK8, DOCK9, DOK6, DPYD, DRAM1, DRC1, DRC3, DRC7, DRC8, DRC9, DST, DSTN, DTHD1, DTL, DTNA, DUOX1, DUOXA1, DYNC1I1, DYNC2H1, DYNC2I1, DYNLRB2, DYNLT5, DYSF, DZANK1, DZIP1L, DZIP3, EAF2, EBF1, EBF2, ECE1, ECT2, ECT2L, EDA, EDEM1, EDNRA, EDNRB, EFCAB6, EFHC1, EFHC2, EFNA5, EFNB2, EGFL7, EHF, EIF2AK3, EIF2AK4, ELAPOR1, ELAPOR2, ELF3, ELK3, ELN, EMB, EMCN, EMILIN1, EMILIN2, EML1, EML4, EML5, EMP1, EMP2, ENAH, ENG, ENOX1, ENPP2, ENPP3, ENTPD1, ENTREP1, ENTREP2, EPAS1, EPB41, EPB41L1, EPB41L2, EPB41L3, EPB41L4A, EPB41L5, EPS8, EPS8L2, ERBB4, ERG, ERICH3, ERN1, ERN2, ESR1, ESRRG, ETS1, ETS2, ETV5, EVL, EXOC6, EYA1, EYA2, EZH2, EZR, F8, FABP6, FAM13C, FAM162B, FAM171A1, FAM174B, FAM184A, FAM20A, FAM227A, FAM81B, FANCA, FANCI, FANK1, FAP, FARP1, FAT3, FBLN1, FBN1, FBXL13, FBXL2, FBXL7, FBXW7, FCGR2B, FCGR3A, FCHO2, FCHSD2, FCN3, FCRL1, FCRL5, FER, FGD2, FGD3, FGD5, FGF13, FGF14, FGF7, FGFR2, FGR, FHAD1, FHL1, FHL5, FHOD3, FILIP1, FKBP10, FKBP1A, FKBP5, FLI1, FLNB, FLRT2, FLT1, FLT3, FLT4, FLVCR2, FMN1, FMNL1, FMNL2, FMO2, FMO5, FN1, FNBP1, FNBP1L, FNDC3A, FNDC3B, FOXN3, FOXP2, FPR1, FRAS1, FREM2, FRMD4A, FRMD6, FRMPD2, FRY, FRYL, FSTL1, FTO, FUT8, FYB1, FYB2, FYN, GAB1, GALC, GALNT13, GALNT17, GALNT18, GANC, GAREM1, GARRE1, GATA2, GCLC, GCNT2, GFOD1, GFPT2, GIMAP8, GJA5, GJC1, GK, GLCCI1, GLDN, GLI2, GLIS3, GLOD5, GLUL, GMDS, GNA13, GNA14, GNG2, GNG7, GNLY, GPATCH8, GPC3, GPC5, GPC6, GPCPD1, GPM6A, GPNMB, GPR137B, GPR39, GPRC5A, GPRIN3, GPX3, GRAMD2A, GRAMD2B, GRAP2, GRAPL, GRB10, GRB2, GRHL2, GRIA1, GRID1, GRK3, GRK5, GRM5, GRM7, GTSE1, GUCY1A2, GXYLT2, H2AC6, HCK, HDAC9, HDC, HECW2, HEG1, HELLS, HERPUD1, HEYL, HHIP, HHLA2, HIF3A, HILPDA, HIP1, HIPK2, HIPK3, HLA-DPB1, HLA-DQA1, HLA-E, HM13, HMBOX1, HMCN1, HMGB2, HMOX1, HOMER1, HOPX, HPCAL1, HPGD, HPGDS, HPN, HS3ST5, HSH2D, HSP90B1, HSPG2, HYDIN, IER3, IFI16, IFNGR2, IFT140, IFT172, IFT54, IFT56, IFT88, IGF1, IGFBP4, IGFBP7, IKZF1, IKZF3, IL18R1, IL1R1, IL33, IL4R, IL7, IL7R, INPP4A, INPP4B, INPP5D, IPCEF1, IQCH, IQCJ-SCHIP1, IQCK, IQGAP2, IQUB, IRAG1, IRAG2, IRAK3, IRF4, IRF8, ITGA1, ITGA10, ITGA3, ITGA4, ITGA6, ITGA7, ITGA8, ITGA9, ITGAL, ITGAM, ITGAV, ITGAX, ITGB6, ITGBL1, ITK, ITPKB, ITPR2, JAK3, JAKMIP1, JAM2, JAM3, JAML, JARID2, JAZF1, JCAD, KALRN, KANK1, KANK3, KAT2B, KATNIP, KAZN, KCNAB1, KCND2, KCNE1, KCNIP1, KCNJ15, KCNK3, KCNMA1, KCNMB2, KCNMB4, KCNN3, KCNQ1, KCNQ5, KCNT2, KCTD16, KCTD3, KDR, KHDRBS2, KIAA0319, KIAA0825, KIAA1217, KIAA1549, KIAA1671, KIF11, KIF13B, KIF14, KIF15, KIF18B, KIF20B, KIF21A, KIF26B, KIF27, KIF4A, KIF6, KIT, KLF12, KLF7, KLHL23, KLHL3, KLHL32, KLHL4, KLHL5, KLHL6, KLRC4-KLRK1, KLRD1, KLRF1, KLRG1, KMO, KNL1, KNTC1, KRT19, KYNU, LAMA2, LAMA3, LAMA4, LAMB1, LAMC1, LAMC3, LAMP3, LAPTM5, LBH, LCK, LCP1, LCP2, LDB2, LDB3, LDLR, LDLRAD3, LDLRAD4, LEF1, LEKR1, LEPR, LEPROTL1, LHFPL3, LHFPL6, LIFR, LILRB1, LILRB2, LIMCH1, LIMK2, LIMS2, LIN7A, LIPH, LLGL2, LMCD1, LMNB1, LMNTD1, LMO3, LMO7, LMOD1, LNX1, LPAR1, LPCAT1, LPCAT2, LPP, LRCH1, LRFN5, LRGUK, LRIG2, LRP1, LRP1B, LRP2, LRP2BP, LRRC1, LRRC36, LRRIQ1, LRRK1, LRRK2, LRRTM4, LSAMP, LTBP1, LTBP2, LUM, LURAP1L, LYN, LYST, LZTS1, MACC1, MACF1, MACROD2, MACROH2A1, MAGI1, MAGI3, MAMDC2, MAML3, MAN1A1, MANBA, MAOB, MAP1B, MAP2, MAP3K1, MAP3K13, MAP3K19, MAPK10, MARCO, MARK1, MAST4, MBIP, MBOAT2, MBP, MCAM, MCC, MCCC1, MCF2L, MCOLN2, MCTP1, MCTP2, MCUB, MDFIC, MECOM, MEF2A, MEF2C, MEGF9, MEI1, MEIS1, MEIS2, MELK, MEOX2, MERTK, MET, MFSD1, MFSD2A, MFSD6, MGAT1, MGAT4A, MGAT4C, MGAT5, MGLL, MGP, MGST1, MICAL3, MIPEP, MITF, MKI67, MLPH, MMP14, MMP2, MMRN1, MMS22L, MNS1, MOB3B, MOK, MOXD1, MPHOSPH9, MRC1, MRC2, MROH9, MRTFB, MS4A1, MS4A15, MS4A4E, MS4A6A, MS4A8, MSI2, MSN, MSR1, MSRA, MSRB3, MT-ATP6, MT-CO1, MT-CO2, MT-CO3, MT-CYB, MT2A, MTCL1, MTHFD1L, MTHFD2L, MTSS1, MTUS1, MUC4, MUC5B, MXRA8, MYBL1, MYH10, MYH11, MYH14, MYH9, MYLK, MYO10, MYO16, MYO1B, MYO1C, MYO1D, MYO1E, MYO1F, MYO5A, MYO5B, MYO5C, MYO6, MYO9B, MYOCD, MYOM2, MYRF, MYRIP, MZB1, N4BP1, NALF1, NAMPT, NAP1L4, NAV2, NAV3, NBEA, NBL1, NCALD, NCAM1, NCAM2, NCAPD3, NCAPG, NCAPG2, NCEH1, NCF2, NCK2, NCKAP1L, NCKAP5, NCOA3, NCR1, NDC80, NDRG1, NDUFAF6, NEBL, NECAB1, NEDD4, NEDD4L, NEDD9, NEGR1, NEK10, NEK11, NEK5, NEXN, NFASC, NFATC2, NFIB, NHS, NHSL2, NIBAN1, NIBAN3, NID1, NIN, NLGN1, NLRC5, NMD3, NME5, NNMT, NOL4L, NOS1, NOSTRIN, NOTCH3, NOTCH4, NPAS3, NPHP1, NPL, NPNT, NPR3, NR2F1, NR2F2, NR5A2, NR6A1, NRCAM, NRG1, NRG3, NRP2, NRXN3, NSD2, NSUN7, NTM, NTN1, NTN4, NTNG1, NTRK2, NTRK3, NUAK1, NUGGC, NUP210, NUSAP1, NWD1, NXN, OAF, OBSCN, ODAD1, ODAD2, ODF2L, OLR1, OPHN1, OPRM1, OSBP2, OSBPL10, OSBPL3, OSBPL5, OSBPL6, OXNAD1, P2RX1, P2RY14, P2RY8, P3H2, PACRG, PACS1, PAG1, PAK1, PALD1, PALLD, PALMD, PAPPA, PAPSS2, PARD6B, PARD6G, PARM1, PARP15, PARP4, PARP8, PATJ, PAX5, PBX1, PBX4, PCDH17, PCDH7, PCDH9, PCED1B, PCNX1, PCNX2, PCSK5, PCSK6, PDCD4, PDE10A, PDE1A, PDE1C, PDE3A, PDE3B, PDE4B, PDE4D, PDE4DIP, PDE7A, PDE7B, PDE8B, PDGFC, PDGFD, PDGFRA, PDGFRB, PDK1, PDK4, PDLIM1, PDLIM3, PDLIM5, PDLIM7, PDZD2, PDZRN3, PEBP4, PGC, PGCKA1, PGM5, PHACTR1, PHACTR2, PHLDB1, PHLDB2, PHTF2, PID1, PIEZO2, PIK3AP1, PIK3C2A, PIK3C2B, PIK3CD, PIK3R3, PIK3R5, PIK3R6, PIP4K2A, PIP5K1B, PITPNC1, PITPNM2, PKHD1L1, PKNOX2, PKP4, PLA1A, PLA2G4C, PLAC8, PLAT, PLAUR, PLCB1, PLCB4, PLCE1, PLCG2, PLCH1, PLCL1, PLCL2, PLCXD3, PLEKHG1, PLEKHG7, PLEKHH2, PLEKHS1, PLIN2, PLOD2, PLPP1, PLSCR4, PLXDC2, PMP22, PODN, PODXL, POLA1, POLQ, POU2AF1, POU2F2, PPARG, PPFIBP1, PPIL6, PPM1E, PPM1H, PPM1L, PPP1R12B, PPP1R16B, PPP1R42, PPP1R9A, PPP2R2B, PPP2R5C, PPP3CC, PRAM1, PRDM1, PRDM2, PRDM6, PREX1, PREX2, PRF1, PRICKLE2, PRIM2, PRKACB, PRKAG2, PRKCA, PRKCB, PRKCE, PRKCH, PRKCQ, PRKCZ, PRKG1, PRKX, PRODH, PROM1, PROX1, PRR16, PRR5L, PRRX1, PRSS12, PRSS23, PRTG, PRUNE2, PRX, PSAP, PSTPIP2, PTEN, PTGDR, PTGDS, PTGFR, PTGIS, PTGS1, PTH1R, PTPN13, PTPN14, PTPN21, PTPN22, PTPRB, PTPRC, PTPRE, PTPRG, PTPRJ, PTPRM, PTPRQ, PTPRT, PTRH1, PXDN, PYHIN1, PZP, QSOX1, RAB11FIP1, RAB27B, RAB30, RAB31, RABGAP1L, RABL2A, RABL2B, RAI14, RALA, RALGAPA2, RALGPS2, RAMP3, RANBP17, RAP1GAP2, RAPGEF1, RAPGEF4, RAPGEF5, RARRES1, RASA2, RASA3, RASAL2, RASGEF1B, RASGRF1, RASGRF2, RASGRP1, RASGRP3, RASIP1, RBL1, RBL2, RBM20, RBM47, RBMS2, RBPJ, RBPMS, RCAN2, RCSD1, RDX, RELN, REPS2, RERG, RESF1, REV3L, RFTN1, RFX2, RFX3, RGN, RGS1, RGS13, RGS22, RGS6, RHBDD1, RHEX, RHOH, RHOJ, RHPN2, RIMS1, RIN2, RIN3, RIPOR2, RNF125, RNF13, RNF130, RNF144B, RNF145, RNF149, RNF152, RNF19A, RNF213, RNLS, ROBO1, ROBO2, ROBO4, ROPN1L, ROR1, ROR2, RORA, RP1, RPGR, RPS6KA2, RPS6KA5, RRM2, RSPH1, RSPH9, RTKN2, RTN1, RUBCNL, RUNX1T1, RUNX2, RUNX3, RXFP1, RYR2, RYR3, SAA2, SAMD12, SAMD3, SAMD5, SAMHD1, SAMSN1, SANBR, SARAF, SASH1, SAT1, SAXO2, SCAI, SCARF2, SCD5, SCEL, SCML4, SCN1A, SCN7A, SCN9A, SCNN1B, SCTR, SDC2, SDCBP, SDK1, SDR16C5, SEC14L1, SEC24A, SECISBP2L, SEL1L, SEL1L3, SELENOP, SEMA3A, SEMA3D, SEMA3E, SEMA4D, SEMA5A, SEMA6A, SEMA6D, SERPINB6, SERPINE1, SERPING1, SERPINI2, SESN3, SESTD1, SETBP1, SFMBT2, SFTPA1, SFTPB, SFTPC, SGCD, SGIP1, SGK1, SGMS2, SGPP2, SH2D3C, SH3BP5, SH3D19, SH3KBP1, SH3PXD2B, SH3RF1, SH3RF3, SHANK2, SHANK3, SHE, SHISA6, SHROOM3, SHROOM4, SIDT1, SIPA1L1, SIPA1L2, SKAP1, SLA, SLAMF6, SLC11A1, SLC12A2, SLC16A10, SLC18A2, SLC1A1, SLC1A3, SLC22A23, SLC22A3, SLC24A3, SLC2A3, SLC34A2, SLC38A1, SLC38A2, SLC39A11, SLC39A8, SLC43A2, SLC44A1, SLC45A4, SLC4A4, SLC4A7, SLC4A8, SLC6A14, SLC6A4, SLC7A5, SLC8A1, SLC8A3, SLC9C1, SLC9C2, SLCO2A1, SLCO2B1, SLF1, SLFN12L, SLIT2, SLIT3, SMAD1, SMAD6, SMAP2, SMC4, SMCHD1, SNCAIP, SND1, SNED1, SNRK, SNTB1, SNTG2, SNTN, SNX10, SNX25, SNX30, SOD2, SORBS1, SORBS2, SORL1, SOX5, SOX6, SP110, SP140, SPAG1, SPAG16, SPAG17, SPAG6, SPARC, SPARCL1, SPATA17, SPATA18, SPATA6L, SPATS2, SPC25, SPCS2, SPECC1, SPEF2, SPI1, SPNS2, SPOCK1, SPON2, SPRED2, SPRY1, SPTBN1, SRGAP1, SRGAP2, SRGAP3, SRGN, SSBP3, ST18, ST6GAL1, ST6GALNAC3, ST6GALNAC5, ST8SIA1, ST8SIA6, STAB2, STAC, STARD13, STAT4, STEAP2, STEAP4, STIM1, STK10, STK17A, STK17B, STK32B, STK33, STK38, STK39, STK4, STOM, STON2, STOX2, STRBP, STXBP4, STXBP5, STXBP6, SUB1, SUGCT, SULF1, SULF2, SV2B, SVEP1, SYK, SYNE2, SYNJ2, SYNPO2, SYNRG, SYT1, SYT17, SYTL2, SYTL3, TACC1, TACC2, TACC3, TACR1, TAFA2, TAMALIN, TANC2, TBC1D8, TBCEL, TBX1, TBX2, TBX3, TBX5, TBXAS1, TC2N, TCF4, TCF7L1, TEK, TEKT1, TENM3, TENT5C, TES, TESPA1, TEX9, TFCP2L1, TFDP2, TFEC, TFPI, TFRC, TGFBI, TGFBR2, TGFBR3, TGM2, THBS1, THBS2, THEMIS, THSD4, THSD7A, TIE1, TIMP1, TIMP2, TIMP3, TLL1, TMC5, TMC8, TMEFF2, TMEM100, TMEM131L, TMEM156, TMEM163, TMEM164, TMEM181, TMEM204, TMEM212, TMEM232, TMEM233, TMEM44, TMEM45A, TMEM67, TMEM87A, TMOD1, TMPO, TMPRSS2, TMPRSS4, TMTC1, TNC, TNFAIP2, TNFAIP8, TNFRSF19, TNFRSF1B, TNFSF10, TNIK, TNS3, TNXB, TOGARAM2, TOP2A, TOP6BL, TOX, TOX2, TOX3, TP53INP1, TP63, TPD52, TPM1, TPM2, TPRG1, TRAF3IP3, TRAPPC10, TRERF1, TRIM2, TRPC3, TRPC4, TRPC6, TSGA10, TSHR, TSHZ2, TSPAN13, TSPAN18, TSPAN19, TSPAN5, TSPAN7, TSPAN9, TSPEAR, TTC13, TTC21A, TTC21B, TTC23L, TTC28, TTC29, TTC34, TTC38, TTC39C, TTC6, TTLL10, TTLL5, TTLL7, TTLL9, TTN, TUSC3, TXK, TXNDC11, TXNIP, TXNRD1, TYMP, UAP1, UBE3D, ULK4, UMAD1, UNC13B, UNC5C, USP48, USP53, VAV1, VAV3, VCAM1, VCAN, VEGFA, VEGFC, VEPH1, VGLL3, VIPR1, VOPP1, VRK1, VSIG4, VSIR, VWA3A, VWA3B, VWA5A, VWF, WARS1, WASF3, WDFY4, WDPCP, WDR49, WDR76, WIF1, WIPF1, WNT5B, WWC1, WWC2, WWTR1, XAF1, XBP1, XKR6, XPR1, XYLT1, YBX3, YES1, YPEL1, ZAP70, ZBBX, ZBP1, ZBTB16, ZC3HAV1, ZDHHC14, ZEB1, ZEB2, ZFAT, ZFHX3, ZFP36L1, ZFPM2, ZFYVE28, ZFYVE9, ZGRF1, ZNF215, ZNF331, ZNF385B, ZNF385D, ZNF440, ZNF473, ZNF474, ZNF521, ZNF804A, ZNF831, ZNRF1, ZNRF3
